Paper: PMC5800913
Source: Rummagene, which extracts columns of genes from supplementary tables. Genes are given as human symbols even where the study used another organism, and not in the table's order.

Column: oncotarget-09-7424-s003.docx-0-Human_Symbol
Caption: mutation spectra across the 16 mouse LUSCs were shown in Supplementary Figure 3 and **Supplementary Table 3**
Genes (61): ABCA1, ABCB4, ADGRE5, AFF3, APC, ARMCX3, ATR, BCL3, BUB1B, CD55, CDK1, CDK6, CTSL, CUX1, CYP2D6, DCC, DLGAP1, DST, ELK4, FANCA, FLT1, FUS, GGA1, GIP, HIC1, HIVEP3, HSPA9, IDO1, IGF2R, IL2RB, JAK3, KDM3A, KIF14, KMT2D, MAP4, MAPK6, MAPK7, MTA3, MYH1, NCOA3, NET1, NIPBL, NKAIN2, OBSCN, PCDHB15, PLAGL2, PRG4, PYY, RAPGEF1, RNF7, RUNX2, SFRP4, SP140, SPOP, STIL, TCL1B, TFEB, TNFRSF13B, TRPV1, ZEB2, ZMYND8
